Paper: PMC5916831
Gene lists read by software from the paper's tables and supplementary files (Rummagene). Names were converted to human gene symbols, whatever the organism studied; row order is not kept.

Column: 12864_2018_Article_4681.nxml--Symbol
Caption: in the low plane of nutrition compared to the high plane of nutrition (Table **5**)  Oxidative Phosphorylation genes differentially expressed in the subcutaneous adipose tissue of the Holstein-Friesian dairy bulls feed on a low plane of nutrition in comparison to the high plane of nutrition and slaughtered at 18 weeks of ageComplex INDUFA4NDUFA5NDUFA8NDUFA9NDUFA12NDUFB3NDUFB5NDUFB8NDUFS1NDUFS2NDUFS4NDUFS7NDUFS8NDUFV1MT-ND1MT-ND2MT-ND3MT-ND4MT-ND5MT-ND4LComplex IIIUQCR10UQCR11UQCRBUQCRC1UQCRC2MT-CYBComplex IVCOX5ACOX5BCOX6B1COX6CCOX7A2CYB5ACYC1CYCSMT-CO1MT-CO2MT-CO3Complex VATP5A1ATP5BATP5C1ATP5DATP5G1ATP5G3ATP5J2ATP5OMT-ATP6
Genes (46): ATP5F1A, COX5A, ATP5F1B, MT-CO1, NDUFS8, MT-CO2, MT-CYB, NDUFA9, ATP5F1D, ATP5PO, COX7A2, MT-ND1, MT-ND4, ATP5F1C, CYCS, COXFA4, NDUFB3, NDUFS1, NDUFB5, ATP5MF, NDUFS4, NDUFS7, MT-ATP6, NDUFA8, MT-ND3, CYB5A, NDUFV1, NDUFS2, MT-ND4L, COX5B, MT-CO3, UQCRC2, NDUFA5, NDUFB8, ATP5MC3, UQCR11, UQCRB, UQCRC1, MT-ND2, COX6C, UQCR10, COX6B1, CYC1, NDUFA12, MT-ND5, ATP5MC1
